Paper: PMC12903965 (part 3 of 3)
Source: Rummagene, which extracts columns of genes from supplementary tables. Genes are given as human symbols even where the study used another organism, and not in the table's order.

Column: ADVS-13-e08433-s001.xlsx-Table_S8-Unnamed_1
Genes (5): CD274, LGALS9, NECTIN3, PDCD1LG2, VSIR

Column: ADVS-13-e08433-s001.xlsx-Table_S8-Unnamed_2
Genes (11): CD40, CD58, CD70, ICOSLG, SLAMF1, TNFSF14, TNFSF15, TNFSF18, TNFSF4, TNFSF8, TNFSF9

Column: ADVS-13-e08433-s001.xlsx-Table_S8-Unnamed_3
Genes (10): BACH2, BANK1, BLK, BTLA, CD79A, CD79B, FCRL1, FCRL3, HVCN1, RALGPS2

Column: ADVS-13-e08433-s001.xlsx-Table_S8-Unnamed_4
Genes (120): BMP1, BMP2, BMP2K, BMP3, BMP4, BMP5, BMP6, BMP8A, BMPER, BMPR1A, BMPR2, CCL11, CCL13, CCL14, CCL16, CCL17, CCL20, CCL21, CCL23, CCL24, CCL25, CCL28, CCL7, CCR10, CCR4, CCR5, CCR7, CCR8, CSF1, CSF3, CX3CL1, CX3CR1, CXCL10, CXCL11, CXCL12, CXCL13, CXCL14, CXCL2, CXCL3, CXCL9, CXCR1, CXCR2, CXCR3, CXCR4, CXCR5, EPO, EPOR, IFNA8, IFNAR1, IFNB1, IFNE, IFNG, IFNGR1, IFNL1, IFNL2, IFNL3, IL11, IL11RA, IL12B, IL12RB1, IL16, IL17B, IL17C, IL17D, IL17RD, IL17REL, IL18, IL19, IL1R1, IL1RAPL1, IL1RAPL2, IL20RA, IL21R, IL22RA1, IL23A, IL25, IL27, IL2RA, IL2RG, IL31RA, IL32, IL33, IL33R, IL34, IL36RN, IL3RA, IL4I1, IL4R, IL6, IL6R, IL6ST, IL7, IL9R, ILDR1, ILDR2, ILF2, ILF3, ILK, ILKAP, TGFB1, TGFB1I1, TGFBR2, TGFBR3, TIPE1, TNFAIP6, TNFAIP8, TNFRSF10B, TNFRSF10C, TNFRSF10D, TNFRSF12A, TNFRSF18, TNFRSF1B, TNFRSF4, TNFRSF6B, TNFRSF8, TNFRSF9, TNFSF12, TNFSF13B, TNFSF4, TPO

Column: ADVS-13-e08433-s001.xlsx-Table_S8-Unnamed_6
Genes (47): ADORA2A, BTLA, BTNL2, CD160, CD200, CD200R1, CD244, CD27, CD274, CD276, CD28, CD40, CD40LG, CD44, CD48, CD70, CD80, CD86, CTLA4, HAVCR2, HHLA2, ICOS, ICOSLG, IDO1, IDO2, KIR3DL1, LAG3, LAIR1, LGALS9, NRP1, PDCD1, PDCD1LG2, TIGIT, TMIGD2, TNFRSF14, TNFRSF18, TNFRSF25, TNFRSF4, TNFRSF8, TNFRSF9, TNFSF14, TNFSF15, TNFSF18, TNFSF4, TNFSF9, VSIR, VTCN1

Column: ADVS-13-e08433-s001.xlsx-Table_S8-Unnamed_9
Genes (20): HFE, HLA-A, HLA-B, HLA-C, HLA-DMA, HLA-DMB, HLA-DOA, HLA-DOB, HLA-DPA1, HLA-DPB1, HLA-DQA1, HLA-DQA2, HLA-DQB1, HLA-DQB2, HLA-DRA, HLA-DRB1, HLA-DRB5, HLA-E, HLA-F, HLA-G

Column: ADVS-13-e08433-s001.xlsx-Table_S8-Unnamed_11
Genes (15): CCL5, CD19, CD8B, CXCL10, CXCL13, CXCL9, GNLY, GZMB, IFNG, IL12A, IL12B, IRF1, PRF1, STAT1, TBX21

Column: ADVS-13-e08433-s001.xlsx-Table_S8-Unnamed_12
Genes (9): CD68, CLEC5A, CYBB, FUCA1, GPNMB, HS3ST2, LGMN, MMP9, TM4SF19

Column: ADVS-13-e08433-s001.xlsx-Table_S8-Unnamed_15
Genes (9): EVI2B, HSD17B11, KDM6B, MEGF9, MNDA, NLRP12, PADI4, SELL, TRANK1

Column: ADVS-13-e08433-s001.xlsx-Table_S8-Unnamed_17
Genes (40): AIM2, ANXA1, BLNK, BST2, CCND1, CD14, CD276, CD44, CXCL10, CXCL9, HMOX1, ICAM1, IFIT1, IFIT2, IFIT3, IFITM3, IL1RN, IL33, ISG15, ITGA2, LGMN, MMP7, MX1, MX2, NOX1, OAS1, OAS2, OAS3, PLA2G2A, PLA2G2D, PLAT, PLAUR, PPARG, PTGES, REL, RETNLB, SCARB1, TIRAP, TLR2, TNFRSF12A

Column: ADVS-13-e08433-s001.xlsx-Table_S8-Unnamed_18
Genes (10): CLEC4C, CXCR3, GZMB, IL3RA, IRF7, IRF8, LILRA4, PHEX, PLD4, PTCRA

Column: ADVS-13-e08433-s001.xlsx-Table_S8-Unnamed_19
Genes (10): BTLA, CD160, CD244, CD274, CTLA4, HAVCR2, LAG3, LAIR1, TIGIT, VSIR

Column: ADVS-13-e08433-s001.xlsx-Table_S8-Unnamed_20
Genes (13): CD2, CD226, CD27, CD28, CD40LG, ICOS, SLAMF1, TNFRSF18, TNFRSF25, TNFRSF4, TNFRSF8, TNFRSF9, TNFSF14

Column: ADVS-13-e08433-s001.xlsx-Table_S8-Unnamed_23
Genes (8): CD38, CSF2, CTLA4, IFNG, IL12RB2, LTA, STAT4, TBX21

Column: ADVS-13-e08433-s001.xlsx-Table_S8-Unnamed_24
Genes (6): CXCR6, GATA3, IL26, LAIR2, PMCH, SMAD2

Column: ADVS-13-e08433-s001.xlsx-Table_S8-Unnamed_25
Genes (119): ACAP1, ARHGAP15, ARHGAP25, ARHGAP30, ARHGAP9, CCL5, CCR2, CCR7, CD2, CD247, CD27, CD28, CD38, CD3D, CD3E, CD3G, CD40, CD48, CD52, CD53, CD6, CD79A, CD86, CD8A, CFH, CFHR1, CLEC2D, CORO1A, CSF2RB, CST7, CYBB, DOCK11, DOCK2, DOK2, EVI2B, F5, FCRL3, FCRL5, FYB1, GIMAP4, GIMAP5, GIMAP6, GIMAP7, GLYR1, GPR171, GPR18, GPSM3, GZMK, HCLS1, HCST, ICOS, IFFO1, IKZF1, IL10RA, IL16, IL2RB, IL2RG, IL7R, INPP5D, IRF4, ITGA4, ITK, ITM2C, KLHL6, KLRD1, KLRK1, LAT, LAX1, LCK, LCP2, LILRB1, LPXN, LY9, MAL, MFNG, MPEG1, MS4A1, MS4A6A, MZB1, NCF4, NCKAP1L, NLRC3, P2RY8, PAG1, PARVG, PAX5, PIK3CD, PLAC8, PLEK, PRKCB, PRKCQ, PTPRC, PTPRCAP, PVRIG, RIPOR2, SASH3, SELL, SELPLG, SH2D1A, SIRPG, SIT1, SLAMF1, SLAMF6, SPNS1, STAT4, STK10, TARP, TBC1D10C, TBX21, TCL1A, THEMIS2, TIGIT, TLR1, TNFRSF4, TRAF3IP3, TRAT1, VAMP5, XCL1, XCL2

Column: ADVS-13-e08433-s001.xlsx-Table_S8-Unnamed_26
Genes (70): ACP5, ACSL4, ADAT2, ADPRH, AHCYL1, ANKRD10, BATF, BCL2L1, CADM1, CASP1, CCR8, CD177, CD274, CHRNA6, CHST2, CHST7, CSF1, CSF2RB, CTLA4, CTSC, ENTPD1, ERI1, ETV7, FKBP1A, GCNT1, GRSF1, HS3ST3B1, HSDL2, HTATIP2, ICOS, IKZF2, IL12RB2, IL1R1, IL1R2, IL21R, JAK1, KSR1, LAPTM4B, LAX1, LAYN, LEPROT, LIMA1, LTA, LY75, MAGEH1, NAB1, NDFIP2, NETO2, NFAT5, NFE2L3, NPTN, PTPRJ, RNF145, RRAGB, SLC35F2, SOCS2, SSH1, SSTR3, TFRC, THADA, TIGIT, TMEM184C, TMPRSS6, TMT1A, TNFRSF18, TNFRSF4, TRAF3, VDR, ZBTB38, ZNF282

Column: ADVS-13-e08433-s001.xlsx-Table_S8-Unnamed_27
Genes (14): DDX4, IFIT1, IFIT2, IFIT3, IFNA1, IFNA2, IFNB1, IFNG, IRF7, ISG20, MX1, MX2, RSAD2, TNFSF10

Column: ADVS-13-e08433-s001.xlsx-Table_S8-Unnamed_29
Genes (24): ABCA10, ABCA6, ABCA9, ABI3BP, ADAMTSL3, ADGRB3, CACNB2, CARMIL1, CCDC80, CFD, CFH, COL14A1, CSGALNACT1, DCLK1, EBF1, FAP, FBLN1, FOXP2, HMCN1, NAV3, SLIT2, SLIT3, STEAP2, ZFPM2

Column: ADVS-13-e08433-s001.xlsx-Table_S8-Unnamed_30
Genes (23): ACTB, ACTG1, ADAM28, ADGRL3, AFF3, ATP2A3, BMP5, CAPN8, CCN2, EGR1, FOS, FOSB, JUND, MUC1, MUC5AC, NRG1, PDGFD, POSTN, PRDM1, PRKG1, PSD3, SOX6, UNC5C
